Paper: PMC10785328
Source: Rummagene, which extracts columns of genes from supplementary tables. Genes are given as human symbols even where the study used another organism, and not in the table's order.

Column: 11658_2023_530_MOESM1_ESM.docx-1-Annotated_gene_on_eccDNA
Caption: Quantitative PCR (qPCR) was performed with the outward facing primers (Table **1**)  Additional file 1: Table S1. The distribution of eccDNAs on chromosomes. Table S2. List of the top 42 upregulated eccDNAs in comparison between NC subjects and newly diagnosed T2DM patients. Table S3. Baseline clinical characteristics of the NC and newly diagnosed T2DM subjects. Figure S1. The complete image of FISH assay in Fig. 4D. Figure S2. The complete image of FISH assay in Fig. 5E
Genes (23): CLCNKB, ETV1, DUSP10, DGKI, EGFL6, SAMD11, CFAP300, IQSEC3, TBC1D16, DPEP1, FAM20C, CACHD1, LRRC4C, CSMD1, SORBS1, IL15, GALNT17, CLPS, GNG7, COG2, FHIT, EIF2S1, TMEM184A
